Gene lists read by software from the paper's tables and supplementary files (Rummagene). Names were converted to human gene symbols, whatever the organism studied; row order is not kept.

Genes (34): ABCB1, ABCC1, AKR1C3, CAT, CS, FTH1, GCLC, GCLM, GLS, GLS2, GLUL, GOT1, GOT2, GPX3, GSR, GSS, HMOX2, IDH1, IDH2, LDHA, MDH2, ME1, ME2, NFE2L1, NFE2L2, NQO1, PC, PPARGC1A, PPARGC1B, PRDX3, PRDX5, SLC1A5, SOD2, TXNRD2
Column: elife-65150-supp2.docx-0-Gene
Caption: Values were normalized to TATA-binding protein (TBP) expression. All primer sequences are listed in **Supplementary file 2**  List of primer sequences for RT-qPCR

Genes (11): ABCB1, ABCC1, AKR1C3, CAT, FTH1, GSR, GSS, HMOX2, NFE2L2, NQO1, PC
Column: elife-65150-supp3.docx-0-Gene
Caption: Cruz Biotechnology #sc-13067, RRID:AB_2166218, anti-ERRα (Abcam #Ab76228, RRID:AB_1523580). The ChIP primers are listed in **Supplementary file 3**  List of primer sequences for ChIP

Paper: PMC8238502
